Paper: PMC8826396
Gene lists read by software from the paper's tables and supplementary files (Rummagene). Names were converted to human gene symbols, whatever the organism studied; row order is not kept.

Column: Table_2.xlsx-PhosphoData_Filtered-Gene_name
Caption: upregulated sites on 58 proteins and 180 downregulated sites on 150 proteins (Figure 2C; **Supplementary Table S2**)  Phosphorylation and abundance data related to Figures 2B,C. Phosphoproteomic data are for IBRS-2 cells infected with SVA. A full list of unfiltered phosphosites detected following SVA infection is included (PhosphoData unfiltered tab), along with a filtered list of all detected phosphosites collapsed into single-site measurements (PhosphoData Filtered tab)  Click here for additional data file
Genes (194): STAT3 FUNDC2 UTP6 CSRP1 PNN SORBS1 HTATSF1 EPRS1 MRTFB SH3PXD2B CCDC6 HDGFL2 EIF4B TRIM24 ARHGEF7 PDXDC1 CENPF KIF20B SPP1 MECP2 NOSIP EML3 ALDH1A1 OXSR1 NEDD4L EP400 CWC22 CXADR GOLM2 ZBTB21 LAD1 SRSF9 U2AF2 EIF4EBP1 AKAP1 WWC1 FOXK1 FOSL2 PXN NCOR2 BAG6 CARHSP1 ZMYND8 CRYBG1 NEXN CDC5L ESF1 DDX20 ASNS HSPH1 ZNF106 ADGRL2 NCAPH MEPCE CARD11 ARFGEF2 TPR AFF4 SYNE2 ITPR1 PHLDB2 ZYX TP53BP2 RBMX UNK NDRG1 UBE2O ELAVL1 TLE3 TOP2B PSMA5 PIK3C2A KPNA6 RANBP3 BAZ1B GPRC5A LARP1 MBOAT7 SZRD1 RPL21 PDHA1 RAF1 EI24 EIF4H NAV1 SEC22B KIF20A CELF1 TRIP11 NIPBL ADGRG6 STK10 CCNK MAP4K5 DSN1 MYO9A WDR46 RBSN LIMA1 DDX21 ERCC5 FOSL1 AHNAK2 DGCR8 JCAD ARID1A EIF2B5 PAXBP1 GIGYF2 RBBP6 GATAD2B RNMT EIF5B ARHGAP21 NUP93 NUB1 EPS15L1 ANKIB1 CASKIN2 LSR C9orf78 PI4K2A PDAP1 RPL14 EEIG2 VIM SMARCC2 TPD52 PBK ADRM1 RBM5 TCF20 DLGAP5 BAD DENND4C OSBPL11 U2SURP GATAD2A H1-4 KANK1 RRP1 WDR44 UBE4B RBFOX2 DAB2IP RPL3 SCAF11 TMEM201 NKAP POLR2A MICALL1 CHAF1B DKC1 PDLIM1 ARK2N EIF4G1 HNRNPK NUFIP2 KRI1 HNRNPA3 ECHDC1 SCAF1 NAP1L4 ANLN MARCKS IRS2 BCAR3 PLEC SERBP1 SYNPO SRRM2 STXBP3 LENG8 ZC3H13 ASPM STMN1 CDK13 STARD13 MCM2 NHSL3 PSMA3 NUP88 TBC1D10B HDAC6 NUP35 EEF2K AHNAK CLTA CGN SH3RF1 ZNF638 TRIO LMNB1 RIF1

Column: Table_4.xlsx-PhosphoPRM-Protein_Gene; fmicb-13-832275.nxml--Protein_gene
Caption: of peptides and the abundance of proteins, 30 phosphosites of 21 proteins were quantified (**Supplementary Table S4**)  Phosphopeptide abundance data related to Table 1. The full list of results for PRM validation of filtered phosphosites in IBRS-2 cells following SVA infection is included (PhosphoPRM tab)  Click here for additional data file
Genes (21): DDX20 RAF1 SRRM2 ASNS PBK TOP2B IRS2 EPRS1 LMNB1 CDC5L EIF4EBP1 PIK3C2A STMN1 OXSR1 CDK13 STAT3 DDX21 ITPR1 ELAVL1 BAD HSPH1

Column: Table_3.xlsx-NC-NAME
Caption: identified 1,288 regulatory relationships between these predicted kinases and 496 phosphosites on 259 proteins (**Supplementary Table S3**)  Predicted kinase activities related to Figures 7A–C. The full list of predicted kinase activities for IBRS-2 cells in NC and infected groups is included (NC and infected tabs, respectively)  Click here for additional data file
Genes (46): ATR PIK3CG PRKDC DYRK1A AURKA MAPK14 SGK1 AKT2 CDK9 PDPK1 CSNK2A2 CDK5 SGK3 CDK3 AURKB SGK2 AKT3 MAPK1 PRKCE GSK3B CDK14 ROCK1 CDK7 SMG1 CDK4 CDK12 MAPK9 RIOK1 CDK13 RPS6KB2 PRKCZ MAPK6 IKBKB PRKACB PRKCD PLK1 PIK3CB MAPK4 RPS6KB1 CDK2 CDK1 PIK3C3 PIK3CA MAPK8 MAPK10 GSK3A

Column: Table_3.xlsx-Infected-NAME
Genes (41): AURKB SGK3 GSK3A PDPK1 PIK3C3 AKT3 PRKACB MAPK8 CDK5 PRKCE ATM AURKA CDK2 CDK12 CDK14 MAPK9 CDK1 CDK3 ATR PIK3CA AKT2 CDK4 CDK7 RPS6KB2 IKBKB SGK2 PIK3CG SMG1 PRKCA CDK13 MAPK1 DYRK1A PRKDC PRKCD MAPK10 GSK3B MAPK14 SGK1 RPS6KB1 PIK3CB CDK9
